Gene lists read by software from the paper's tables and supplementary files (Rummagene). Names were converted to human gene symbols, whatever the organism studied; row order is not kept.

Genes (9): ATP23, CDYL, COL11A2, COX17, FOXD1, MFSD6, PRCD, RAB11FIP1, SAMD11
Column: mmc2.xlsx-Sheet1-Unnamed_7
Caption: Nine potential off-target binding sites with proximity to regulatory elements were identified (Figure 2A; **Table S3**)  Table S3. Analysis of Predicted Off-Target Binding Sites of PTEN sgRNAssgRNA numbering refers to start position relative to the transcription start site (TSS) of PTEN mRNA transcript variant 1. The numbering of the start and end of each sgRNA is given according to the Genome Reference Consortium Human Build 38 (GRCh38). Mismatches to the cognate sgRNA sequence are shown in lower case and underlined. Position in relation to TSS refers to annotated RefSeq transcripts. Literature-curated TF binding sites and associated genes are from the PAZAR and JASPAR databases. Chr: chromosome; TF: transcription factor; TSS: transcription start site

Paper: PMC6348769
